Paper: PMC3561129
Source: Rummagene, which extracts columns of genes from supplementary tables. Genes are given as human symbols even where the study used another organism, and not in the table's order.

Column: pgen.1003240.s006.xlsx-list_gene_gwas-Gene
Caption: could not be further explored in GHS (∼17% = 387/2,238) map to disease-associated loci (**Table S4**)  List of probes that could not be assessed for replication in GHS and that map to disease-associated loci.(XLSX)  Click here for additional data file
Genes (381): TNFSF11, UNC13A, PI16, C3, MTAP, IL1A, PYHIN1, NCR2, SP8, GLRX3, NOTCH4, TNFRSF6B, TLE3, SOCS2, PRF1, LBH, NECTIN2, MAD1L1, TCN1, ST8SIA2, DMRTB1, APIP, C12orf43, PLPP3, MXI1, F13A1, PXK, DDT, TRPM6, CREB5, PITRM1, BIN1, COBLL1, ALMS1, APOBEC3A, NPAS3, ADAMTS17, FOXP4, ETV3L, PTTG1, TNFRSF21, SCARB1, CTAGE1, RYBP, ADARB1, COG6, ATXN3, DENND3, EXOC3, SNAP25, RASIP1, BCR, ACP5, CD247, PSRC1, ANGPTL4, MADD, IL16, RNF19A, IFRD1, IL6, NDRG4, G6PC2, FOXQ1, MEF2C, SERINC3, LPL, NINJ2, FCGR2A, KLF5, UGT1A9, NCALD, PRL, APOE, VPS41, SCO2, GADD45G, NEK6, MMP15, FES, ST6GAL1, OASL, DGKB, MICB, IZUMO1, IRF5, TMEM18, SELPLG, NXPH2, CH25H, STMN2, BANK1, KCTD15, AUTS2, SDK2, MCTP1, EPHA1, TGFBR3, BLK, UNC5B, CERKL, IGF2, TPCN2, CACNG5, CEP63, HLA-C, CDRT4, IRAG1, LYZ, GNPTAB, CR1, KIF21B, SHLD1, PBX1, GOLGA8B, ALDH5A1, CBS, TCF21, RASGRP3, NRTN, ANKRD55, TMEM160, ATG16L1, SLC39A11, ADCY3, HLA-DQB1, MAF, ADCY9, LTA, ADAMTS2, UBE2Z, FOXC1, SLC24A1, PCBP3, MAX, RHPN2, POLR1H, SETD9, PAPSS2, GALC, KIAA1217, SERPINH1, RNF213, CPQ, DPY19L3, ANKRD16, LEF1, CCL20, CHI3L1, TRIB3, TAB1, CTNNBL1, CD226, CSMD1, SLC15A4, IGLL1, TMEM50A, KLK3, RAP1GDS1, ZPBP2, TAP2, NCR3, RUNX3, IL2RB, MAP1B, CLCN6, LIPA, GLI2, SDC4, TPM1, ELOVL6, GABRB3, SLC24A4, GHSR, GCOM1, SLC38A10, ECE2, HLA-DPB1, APOC1, NAPRT, NBPF3, ESRRG, PPARG, CNTNAP2, ZNF385B, RORA, GPR137B, SPRED2, PLA2G7, ALDH7A1, DCSTAMP, CD276, TCL1A, AIRE, FAM135B, SEC14L1, KRT23, LMO1, ZNF827, TSHZ2, BST1, WFS1, SIPA1L2, EPHA4, EOMES, ARID5B, FGF3, ARHGAP22, KIRREL3, FMO1, ABCA7, CD163, TRIM2, CDH2, IL18R1, SIRPA, CAMKK1, CD69, RASGRP1, GATA2, EHF, CHD1L, MC1R, HK2, CTSO, SOX8, EGFR, ALDH2, GGCX, STAT6, WDR5B, MARCHF8, KCNN3, BEST1, HLA-DPA1, MTARC1, AGXT2, MS4A4A, PADI4, DUSP10, YEATS4, SLC4A7, HYKK, SYN3, ANGPTL6, SEZ6L, MYH9, ZNF831, MSRA, RNPEP, BMP4, LTB, CERS4, MIX23, CPAMD8, GP2, RGS6, CEP112, GSTM1, ERAP1, BMAL1, TNFRSF10A, OAS3, SPATA13, HHIPL1, RPH3AL, ZNF385D, YWHAZ, TBCE, GOLIM4, RGS1, LYRM4, COL6A3, ROPN1L, HLA-F, ZBTB16, MYEOV, DAB2IP, CDCA7L, HK1, NIN, FRMD6, LAMB4, KIF1B, KCNMA1, NAV3, CD40, IGF2BP1, IL1RAP, UMOD, ATP1B1, DYRK1A, COL25A1, SULF1, EPAS1, RBMS3, ZFP64, THSD4, LDAH, CDC7, ZBP1, IL33R, CDKN3, LTBP1, SLC22A4, LEPR, LIMK2, SLC67A1, EMSY, SMOX, L3MBTL3, C1QTNF6, CD6, LUZP2, ICOS, SCGN, MGST3, CSTA, PRKN, HRK, COL1A1, TNFRSF19, TTC7B, LRRC10, ZNF644, LY86, SLC45A3, PML, RBP4, CPM, PRKAG2, BMP6, APCDD1L, FCGR2C, APOL1, MAMSTR, RAI14, RAP1A, CLPTM1L, CDKAL1, ADGRL1, PRDM16, NCAM1, SLC22A1, NRG1, CD36, ANXA5, BAZ2B, LITAF, TNFSF8, SULF2, SP140, VAMP1, TMCO1, CCL21, ARG1, MCTP2, MUC1, GPM6A, RBFOX1, RYR2, PCED1B, KCNC4, PLA2G6, ALPL, SNRPN, CTBP2, ACTA2, PARVA, FAM174B, MS4A6A, ETS1, AK3, MERTK, HS3ST3A1, CLYBL, CNTN5, MEIS2, NELL1, DMRT2, HLA-G

Column: pgen.1003240.s004.xlsx-Feuil1-Gene
Caption: to be associated with human diseases or quantitative traits in the GWAS catalog [23] (**Table S2**)  List of probes with replicated multiple cis eSNP effects that map to disease-associated loci. Pairwise r2 were derived from the SNAP software database [18].(XLSX)  Click here for additional data file
Genes (24): BRWD1, COLEC12, TNPO3, IRF2BPL, SUMF1, MTHFR, PTER, OPTN, ZDHHC14, AP3S2, NFE2L3, CAST, RCHY1, ZNF429, OLFM1, IGFBP7, SELL, SUSD1, WDR41, SAMM50, IREB2, NT5DC3, TSEN2, GLMP

Column: pgen.1003240.s003.xlsx-tableS1-Unnamed_1
Caption: that of the best cis eSNP. Four different situations were encountered as outlined in **Table S1**  Gene expressions with statistical evidence of multiple cis eSNPs influence in the Cardiogenics Transcriptomics Study (discovery phase) that replicated in the Gutenberg Health Study. (1) Haplotypic Signal (HS) expressed as minus LOG of the P-value assessing the association between the best haplotypic model and probe expression. (2) Single Locus Signal (SLS) expressed as minus LOG of the smallest observed single SNP cis-association P-value. (3) Difference between (1) and (2) characterizing the gain of information brought by haplotypes compared to the “best” single SNP. (4) Single Locus Signal (SLS) expressed as minus LOG of the smallest observed single (genotyped or imputed) SNP cis-association P-value. (5) Percentage of probe expression variance explained by the “best” (genotyped or imputed) SNP in the Gutenberg Health Study. (6) Imputation quality criteria of the best SNP in the Gutenberg Health Study. (7) Haplotype Tagging SNPs characterizing the observed haplotypic associations. htSNPs that were found to be the best cis eSNPs are indicated in bold. (8) Haplotypic Signal (HS) expressed as minus LOG of the P-value. (9) Haplotypic Signal (HS) expressed as minus LOG of the P-value adjusted for the best cis eSNP. (10) Minimum set of SNPs (htSNPs and/or imputed SNPs) necessary to explain the observed multiple genetic effects. Best cis eSNPs identified in the single locus analysis are indicated in bold. Second best SNPs identified in a second round of conditional single locus association analyses are underlined. (11) Percentage of probe expression variance explained by the parsimonious model of several SNPs in the Gutenberg Health Study. (12) Difference between (10) and (5) characterizing the gain of information brought by multiple cis eSNPs compared to the “best” single cis eSNP. (13) Haplotype associations compatible with the independent and additive effects of two, three or four SNPs are shown as “A2”, “A3” and “A4”, respectively. Haplotype patterns that were not compatible with multiple independent additive (genotyped or imputed) SNPs are indicated as “NonA”. Probe results were separated into 4 groups: - Group A includes probes for which the best cis eSNP was among the identified htSNPs but was not sufficient to explain alone the observed haplotypic association. - Group B includes probes for which the htSNPs-derived mulitple genetic effects were still statistically significant and not modified after adjusting for the best cis eSNP which, conversely, was no longer significant. - Group C includes probes for which the htSNPs-derived multiple genetic effects were still statistically significant after adjusting for the best cis eSNP. However, the complexity of the multi SNPs model was reduced as the number of htSNPs required to characterize the association signal decreased when the best cis eSNP was included in the regression model. - Group D includes pro [...]
Genes (99): COMMD2, CPNE1, RNASE4, NT5C3B, NT5DC3, SIRAL1, ATIC, IRF2BPL, COLEC12, DOCK10, TREML4, ACCS, DNAAF19, RCHY1, CAMKK2, CAST, ANXA2R, SLC22A16, MRPL36, GATC, ZCRB1, SUSD1, ZNF429, LRRC8C, CHST13, IREB2, SRD5A3, CLDN23, OLFM1, FN3KRP, AP3S2, ANGEL1, DFFB, EXT2, CRYZ, MIS12, LPCAT2, BRWD1, CLEC4F, TNPO3, FLCN, NME8, SHMT1, AMDHD1, FMO5, SPIRE1, FDX1, SUMF2, P2RX4, BBS2, ZDHHC14, RASSF4, CFAP410, NFE2L3, ST6GALNAC2, TTC12, CASP7, SAMM50, OPTN, STARD5, TTC23, PTER, MTHFR, TSEN2, PIGN, PGAP6, AKR1B1, DIP2A, ADHFE1, CEACAM4, RSRC1, MCOLN2, SELL, WDR41, ZNF155, PRKAB1, DRAM2, C1orf115, TRIT1, MPZL1, ZNF329, HAUS4, BTN2A2, CWF19L2, LXN, IGFBP7, RFWD3, NAAA, GLMP, SURF1, VPS53, PELO, ATP6V0E2, SUMF1, TMEM121B, DHRS1, GRK4, OPN1SW, ZNF593

Column: pgen.1003240.s005.xlsx-TableS3-Unnamed_6
Caption: in cis effects could be replaced by other proxy SNPs (r2>0.90) as illustrated in **Table S3**  Known proxies for the identified htSNPs participating to cis haplotype effects. Proxies were identified by the SNAP software [18].(XLSX)  Click here for additional data file
Genes (9): TMEM79, SMG5, GLMP, OPN1SW, GARIN1B, CCT3, AP3S2, IREB2, OPTN
